Gene lists read by software from the paper's tables and supplementary files (Rummagene). Names were converted to human gene symbols, whatever the organism studied; row order is not kept.

Genes (13): IL4, CXCL10, CD8A, CANX, CALR, PDIA3, IL6, BTLA, STAT5B, CXCL8, IL10, CD27, CD274
Column: ol-23-05-13285.nxml--Immune_component

Paper: PMC8988264
